Paper: PMC5379071
Gene lists read by software from the paper's tables and supplementary files (Rummagene). Names were converted to human gene symbols, whatever the organism studied; row order is not kept.

Column: ncomms14864-s9.xlsx-S8_LFQ_pro_clus_marker-Unnamed_0
Caption: Supplementary Data 8LFQ protein markers used for the hierarchical clustering analysis in the resulting order
Genes (200): IFIT1, MELTF, TMT1A, SORBS3, PARP9, SPATS2L, PFN2, DHCR24, SLC39A7, ATP5IF1, ARFIP2, BCAT2, ACADSB, RDH10, SELENOM, OPTN, ECHDC1, RASAL1, RAB34, MYH10, CDCP1, BAG3, GPT2, TAP1, TSPAN6, ME2, CD109, DHRS7, IFIT5, BLVRA, GPT, SFXN3, ITGA2, PIR, FDXR, NQO2, MYH14, THEM6, TFAP2A, TNS3, SLFN5, PALLD, ANXA6, SLC16A1, CBS, UGDH, LXN, GSR, PSPH, MAGED1, TTC39A, GOLM1, GATA3, ASAH1, SSH3, AGRN, TES, PEG3, HACD3, ITGB4, AIF1L, ALCAM, ENO2, CKAP4, SHTN1, ANXA2, BCAM, SORD, ALDH1B1, CTSZ, RIGI, ANO10, CLYBL, ZNF512, ACSS1, EPPK1, ATP6V1B1, RTN2, CDH3, ANP32E, PDLIM2, EGFR, TYMS, LAMB2, ERO1A, GLDC, CMBL, CYFIP2, RDX, PRCP, GPRC5A, IQGAP2, CLDN3, APOBEC3B, HID1, TJP1, GLS, ALDH4A1, FBLIM1, CTSD, GM2A, STEAP3, ALDH2, LAMP2, SPART, MISP, CD63, ISOC1, GMPR, CORO2A, ERGIC1, PSAT1, PTK7, LMO7, OAS3, ACADS, SRI, FAM114A1, SYNGR1, MYOF, LIMCH1, HEBP1, PRKAR2B, SERPINB6, PPP1R1B, MSTO1, PARP10, NOS1AP, GAMT, PDLIM5, PARP14, PRKCD, DEPTOR, IMPA2, YBX3, ACAA2, PXDN, CBR1, GLRX, NEBL, SPR, PDK3, SLC1A4, PPM1H, THSD4, TMSB4X, STAT6, FERMT2, NHERF1, DTX3L, GDAP1, HSD11B2, CYB5R1, SOD2, CTSC, TP53, DECR2, TAPBP, EPHX1, ERAP1, STUB1, TRIP6, C1orf116, TXNDC5, FHL3, CPPED1, CKMT1A, EML2, PRSS8, TAP2, SH3BGRL, NDRG1, GGCT, FUNDC1, PGM2L1, TRIM21, ADD3, EFHD1, CRIP2, CRYZ, RBPMS, CLSTN1, PPFIBP2, BDH2, MDK, CYP27A1, PALMD, EPHB3, MPZL1, SPTBN2, IRF6, DBN1, CNN3, ECI2, CSTB, PADI2, ISG15, FKBP9, CD9, LAMB3

Column: ncomms14864-s7.xlsx-S6_mRNA_clus_marker-Unnamed_0
Caption: Supplementary Data 6PAM50 gene markers used for the hierarchical clustering analysis in the resulting order
Genes (49): MELK, TYMS, TMEM45B, GRB7, EGFR, UBE2C, CDC6, NDC80, BLVRA, GPR160, CDH3, UBE2T, EXO1, BAG1, BCL2, CENPF, MIA, ANLN, KIF2C, BIRC5, ACTR3B, ESR1, FGFR4, RRM2, CCNE1, NUF2, ERBB2, KRT14, MAPT, PGR, MKI67, SLC39A6, SFRP1, KRT17, MYC, CCNB1, MYBL2, CDC20, PHGDH, FOXC1, FOXA1, MMP11, CXXC5, NAT1, MDM2, CEP55, KRT5, MLPH, PTTG1

Column: ncomms14864-s16.xlsx-S16_Druggable_genes-Gene_Name
Caption: Supplementary Data 15Potentially druggable genes and their corresponding drugs
Genes (73): HSP90B1, PLK1, HSP90AA1, PDPK1, CSF1R, NTRK1, CDK4, AKT3, MAPK14, RAF1, MAP2K1, MPL, ALK, CSF3R, VEGFA, MAPK3, KIT, SYK, PIK3CG, PRKDC, HDAC3, ARAF, CDK6, HSP90AB1, BCL2, ESR1, AR, FLT3, HDAC2, FGFR4, AKT1, ABL1, PIK3CA, PARP1, PRKCE, FGFR3, HDAC8, AKT2, MAPK8, SRC, EGFR, JAK2, PIK3CB, FLT1, CCND1, AURKA, ERBB2, HRAS, FGFR1, MDM2, TOP2A, MAPK1, PDGFRA, PDGFRB, BTK, MTOR, FGF4, GNAS, RARA, PIK3R2, IGF1R, KRAS, CTNNB1, RET, KDR, RAC1, FGFR2, JAK3, MET, BRAF, PTPN11, EPHA2, IDH1

Column: ncomms14864-s16.xlsx-S16_Druggable_genes-HGNC_ID
Caption: Supplementary Data 15Potentially druggable genes and their corresponding drugs
Genes (68): RAF1, MAPK1, IGF1R, MET, FGFR1, PDGFRA, EPHA2, EGFR, HSP90AB1, CCND1, FGFR4, PRKDC, JAK2, ALK, SYK, FLT1, HRAS, AURKA, MAPK3, AR, JAK3, PIK3CA, CDK4, MPL, ARAF, HDAC3, TOP2A, HSP90AA1, AKT3, AKT2, CSF3R, PARP1, VEGFA, FGFR3, FGF4, RAC1, BCL2, CTNNB1, BRAF, HDAC2, KIT, IDH1, MAPK14, FLT3, NTRK1, AKT1, FGFR2, PIK3R2, PDPK1, CSF1R, ABL1, PDGFRB, KDR, ESR1, HDAC8, MDM2, PRKCE, BTK, RARA, CDK6, PIK3CB, MTOR, PTPN11, PIK3CG, MAP2K1, RET, ERBB2, HSP90B1

Column: ncomms14864-s8.xlsx-S7_iTRAQ_pro_clus_marker-Unnamed_0
Caption: Supplementary Data 7iTRAQ protein markers used for the hierarchical clustering analysis in the resulting order
Genes (430): TYMS, GCHFR, ANO10, CPPED1, PALLD, CTSL, PLCB1, FBLIM1, PRKCD, SOX15, ERICH5, ANXA2, LAMB2, PRKG2, TDRP, GSR, DIRAS1, IFIT1, SPTB, CKAP4, CASP4, PLEKHA4, TES, RASAL1, RAB38, ABLIM1, EPB41, SPR, TUSC3, CBS, RIPK3, IFIT5, MMP24, PKD1, MMP1, SULT2B1, ME2, HSPB8, CYBA, CRYZ, PRAF2, MBP, CHST3, PRR15, NOS1AP, CYP27A1, CD109, CA9, ECHDC3, ASAH1, UBE2E2, BLVRA, DECR2, ACTG2, PHLDB1, COL9A2, MSRA, MRAS, NUCB2, CTSC, FHL3, YBX2, CTSK, GLS, ADD3, PARP10, DHRS3, CAND2, CD63, MPP1, PFN2, USP18, ALCAM, SLFN5, TNNI2, MACROD2, SH3PXD2B, RMDN1, HLA-F, HSD11B2, TINAGL1, PSPH, TKTL2, ARMCX1, CNOT8, CAPN13, SHC1, LAMB3, PRKAR2B, MMRN2, NHERF1, ZNF624, MYH14, ITGA2, KCNN4, TMT1A, CERS4, SYBU, CDCA7L, TPPP, CAMK2B, JMJD7, SLC7A5, SH2D4A, GOLM1, GMPR, IFI27, CLSTN2, CBR1, DEPTOR, PALM2AKAP2, CD9, CCDC126, ADAMTS4, EML2, SELENOM, FUNDC1, ADPRH, NINJ1, GNAI1, MIMS2, HSPA12A, HYCC1, PRCP, TNS3, AIF1L, SYNGR1, BRCA2, PPFIBP2, SLC39A7, SLC67A1, NQO2, RALGPS1, IRF6, PARP9, TNXB, STUB1, MFAP5, DBN1, PRSS8, FUCA1, LXN, SDSL, NCAM2, HEBP1, APBA1, TPD52L1, CTSZ, TKFC, ERGIC1, OAS3, GPT2, CORO2A, CKMT1A, STMND1, ZNF385A, NOL3, TTC39B, ST3GAL1, ARHGAP29, AUTS2, HERC5, SH3BGRL, CDH3, PRDM11, ECI2, EFHD1, STAT6, STON2, PLEKHG4B, AGPAT4, KRT23, TIPE2, STON1, CLYBL, PADI2, JARID2, FMNL3, OLFM4, SERPINB1, TSPAN6, RAB34, MPZL1, PON3, IFITM3, ALDH4A1, CDCP1, IMPA2, MICAL1, RNASE4, PPTC7, TMSB4X, ZNF227, SORBS3, TUBB3, RBPMS, CLDN3, IQGAP2, SACK1B, TXNDC5, INAVA, PDLIM5, ATP5IF1, ZC2HC1A, STEAP3, GGT6, LMX1B, ARAP3, MAGED1, EGFR, CISD3, MOS, TLR2, DTX3L, HOXB6, RTN2, TMPRSS11B, LMO7, NDRG1, PALMD, LTBP1, ENPP1, ERO1A, GPRC5A, CPNE8, ANXA6, SUB1, EPPK1, ACOT4, SCGN, DACH1, RAB36, MYH10, CTHRC1, TNFAIP2, MACC1, GLRX, ACADSB, RDH10, FZD7, IGSF8, DNAH5, FOLH1, COLGALT2, NEBL, SARM1, RIGI, RAB4B, NEDD4, PTK7, STBD1, DOCK11, THEM6, EPS8L1, SPTBN2, SPTA1, UBASH3B, PIR, CSAD, MACROH2A1, EFNA5, FHL2, COL9A3, EHF, TAP2, PTP4A3, FAM174B, THSD4, CABLES2, LAMP2, OCIAD2, GM2A, MELTF, FKBP9, CEP85L, PXDN, MYOF, SPHK1, ARHGEF6, ACE, CNTFR, LIN7A, ERO1B, PRTFDC1, LY75-CD302, SIL1, MISP, MOB3C, ACSL5, YBX3, PPM1H, SLC26A2, CNN3, SACK1E, HACD3, IRX3, TAP1, TAGLN3, MSI1, ENO2, WWP1, PSAT1, CXADR, ECHDC1, BZW2, ZYX, PAX6, CDKN1B, PEG3, SORD, PCMTD2, FAHD2B, THBS3, BCAM, FUOM, LAMA2, BAG3, IRX2, SCML2, ATP6V1B1, CHAD, FERMT2, LRP1, OSBPL6, SMOC2, TUBA4A, SMARCA1, NR1D2, ADGRL2, MDK, TFAP2A, AGRN, ALDH1B1, DHRS7, SPATS2L, TM7SF2, APOBEC3B, ISG15, FGD3, HID1, SOD2, C1orf116, PARP4, PALD1, SASH1, CXXC5, PSAP, HTRA3, LAMC2, MBOAT2, TNS1, CBLC, RDX, IGF1R, TJP1, PPP1R1B, PVR, DHCR24, SERPINB6, LPP, CDC42EP1, TMT1B, CYB5R1, ISOC1, ENG, DSC3, TGFB2, FKBP7, DNAH10, PNPLA4, SIRPA, KIF5A, PLTP, USP29, GPT, TCEA3, ATP6V1G2, SPART, DNM1, PCSK1N, APOBEC3F, CAB39L, CES3, ZNF703, ITGB4, APOM, EPHX1, KIAA1755, IRS1, NME4, GLDC, SIGIRR, THNSL2, SLC1A4, FAM169A, CSTB, FAM241B, HMGB3, CRIP2, IRF9, SOX9, RGS14, CDH11, ACACB, ST6GAL1, P3H3, PRODH, ACSS1, CLIC2, CDKN2B, PDK3, PITPNM1, DCX, BCAT2, TRPS1, SERPINB8, SRI, SYT17, ITGB8, UPP1, GGCT, CST6, SFXN3, ALDH2, FA2H, SSH3, ACAA2, TST, PARP14, SLC33A2
